Paper: PMC6984796 (part 7 of 16)
Source: Rummagene, which extracts columns of genes from supplementary tables. Genes are given as human symbols even where the study used another organism, and not in the table's order.

Column: Supplementary_Data2.xlsx-Hx_siMB_LNCaP-Homo_sapiens_hg19__Gene; Supplementary_Data2.xlsx-Hx_siMB_LNCaP-Gene_Cards; Supplementary_Data2.xlsx-Hx_siMB_LNCaP-gene_name_Homo_sapiens_hg19__Gene
Caption: expressed between siMB and MB+ control cells under equivalent oxygen conditions (Tables I and **SI**)
Genes (2433): AAGAB, AAK1, AAMP, AARS1, AASDH, ABAT, ABCA2, ABCA5, ABCA7, ABCB5, ABCC4, ABCD4, ABCF1, ABHD11, ABI1, ABL1, ACAA1, ACACA, ACADSB, ACADVL, ACAT2, ACBD3, ACD, ACER3, ACIN1, ACLY, ACOT2, ACOT8, ACOX1, ACP1, ACP6, ACSL3, ACTMAP, ACTR1B, ACTR8, ADAM15, ADAMTS1, ADAR, ADCK2, ADGRA3, ADGRG6, ADGRV1, ADH5, ADRB2, AEN, AFDN, AFF3, AGA, AGGF1, AGO1, AGPAT5, AGRN, AHNAK, AIFM1, AIP, AKAP1, AKAP10, AKAP12, AKAP13, AKAP8L, AKAP9, AKIP1, ALCAM, ALDH16A1, ALDH18A1, ALDH1B1, ALDH3B2, ALG11, ALG2, ALG6, ALG8, ALKBH1, ALKBH2, ALKBH3, ALKBH7, AMZ2, ANAPC1, ANGEL1, ANK3, ANKIB1, ANKLE2, ANKRD11, ANKRD12, ANKRD17, ANKRD27, ANKRD28, ANKRD36, ANKRD36C, ANKRD37, ANKS1A, ANKS3, ANKZF1, ANLN, ANO10, ANXA11, ANXA7, ANXA9, AP1B1, AP1G1, AP1M2, AP2A2, AP3B1, AP3M1, AP5M1, APBB3, APEH, API5, APIP, APOBEC3B, APOL2, APP, APRT, AR, ARAF, ARCN1, ARF1, ARFGAP2, ARFGAP3, ARFGEF3, ARHGAP1, ARHGAP11A, ARHGAP11B, ARHGAP18, ARHGAP28, ARHGAP29, ARHGAP32, ARHGAP6, ARHGEF1, ARHGEF10, ARHGEF10L, ARHGEF11, ARHGEF12, ARHGEF16, ARHGEF19, ARHGEF26, ARHGEF37, ARHGEF38, ARHGEF5, ARID1B, ARID2, ARID3A, ARL6IP5, ARMC9, ARMCX6, ARNT2, ARRDC1, ARRDC4, ARSA, ARSD, ARVCF, ASAH1, ASAP1, ASB13, ASCC2, ASCC3, ASH1L, ASMTL, ASNS, ASNSD1, ASPM, ASPSCR1, ASXL1, ATAD2, ATAD2B, ATAD3B, ATF4, ATF6, ATF7IP, ATG10, ATG2B, ATG3, ATG5, ATG9A, ATG9B, ATIC, ATL2, ATMIN, ATN1, ATOSA, ATP11A, ATP1B3, ATP23, ATP2B4, ATP2C1, ATP2C2, ATP5F1A, ATP5IF1, ATP5MK, ATP5PB, ATP5PO, ATP6V0A1, ATP6V0D1, ATP6V1B2, ATP7A, ATP9A, ATPAF1, ATR, ATRAID, ATRX, ATXN7L3, AUP1, AURKA, AURKB, AVL9, AZIN1, B4GALNT1, B4GALNT4, B4GALT4, BACE1, BACH1, BAG1, BAG3, BAG6, BANP, BAZ1A, BAZ1B, BBS2, BBS4, BCAR1, BCAS3, BCL2L13, BCL7B, BCL9L, BCR, BCS1L, BDP1, BEX3, BFAR, BHLHE40, BIRC6, BLTP1, BLVRA, BMPR2, BNIP3, BOD1L1, BPNT1, BRAP, BRPF3, BRWD1, BSPRY, BTBD3, BTBD7, BTBD9, BTD, BTF3, BTN2A1, BUB1B, BZW2, C11orf24, C11orf68, C12orf76, C17orf58, C18orf21, C1RL, C1orf116, C1orf174, C1orf216, C1orf35, C20orf96, C2orf76, C3orf18, C3orf38, C5orf22, C6orf132, C9orf85, CABIN1, CABLES2, CADM4, CALCOCO1, CALR, CAMK2B, CAMK2G, CAMKK2, CAMSAP1, CAMSAP2, CAMTA1, CAMTA2, CAND1, CAP1, CAPN1, CAPN10, CAPN2, CAPRIN1, CAPRIN2, CAPZA1, CAPZB, CARD19, CARMIL1, CARS2, CAST, CBR4, CBX3, CBX8, CC2D1A, CCAR1, CCDC110, CCDC125, CCDC136, CCDC137, CCDC14, CCDC159, CCDC186, CCDC32, CCDC57, CCDC66, CCDC71, CCDC78, CCDC88B, CCDC88C, CCDC90B, CCDC91, CCDC92, CCHCR1, CCNA2, CCND3, CCNI, CCNL2, CCP110, CCT5, CCT6A, CCT8, CCZ1, CCZ1B, CD320, CDAN1, CDC25C, CDC42BPA, CDC42BPB, CDC42BPG, CDCA2, CDCP1, CDH1, CDH26, CDIPT, CDK11B, CDK12, CDK19, CDK4, CDK5RAP2, CDK5RAP3, CDK9, CDKAL1, CDKN1A, CDT1, CDYL, CEBPZ, CELSR1, CENPF, CENPI, CENPQ, CENPW, CEP170, CEP192, CEP250, CEP295, CEP55, CEP57, CEP70, CERS2, CERS4, CES2, CETN3, CFAP36, CFAP44, CFAP68, CFAP69, CFAP97, CGNL1, CGREF1, CHAF1A, CHCHD10, CHCHD3, CHCHD7, CHD1, CHD1L, CHD2, CHD4, CHD8, CHD9, CHEK1, CHEK2, CHID1, CHMP4C, CHORDC1, CHPF, CHPF2, CHPT1, CHRAC1, CHRNA2, CHST14, CHTF18, CHUK, CIAPIN1, CIART, CINP, CIRBP, CISD3, CKAP2, CKAP2L, CKAP4, CKAP5, CLASRP, CLCN3, CLCN6, CLGN, CLIP1, CLUH, CMC2, CMPK1, CMTR1, CMTR2, CNDP2, CNIH4, CNOT1, CNOT12, CNPPD1, CNST, COBL, COBLL1, COG1, COG3, COG4, COG5, COG6, COL6A1, COL6A2, COLEC12, COMMD10, COMMD5, COMT, COPRS, COPS7A, COQ3, COQ4, COQ5, COQ7, COX10, COX11, COX4I1, COX5A, COX7A2, CPNE7, CPOX, CPPED1, CPS1, CPSF1, CPSF6, CRACD, CRAT, CREB3L2, CREB3L4, CREBBP, CREBZF, CRELD1, CRELD2, CRLS1, CRTC1, CRTC3, CSAG1, CSDE1, CSGALNACT1, CSGALNACT2, CSMD1, CSNK1G2, CSPG5, CSRNP1, CSRNP2, CTAG2, CTC1, CTDP1, CTDSP1, CTDSP2, CTDSPL, CTNND1, CTSH, CTSL, CTU2, CUL1, CUL4A, CUL5, CUX1, CWC22, CWC27, CWF19L2, CXCL16, CYB561, CYB561A3, CYB5R2, CYC1, CYFIP2, CYP20A1, CYP39A1, CYTH2, D2HGDH, DAG1, DALRD3, DAZAP1, DBN1, DBT, DCAF12, DCAF13, DCAF6, DCAF7, DCLRE1A, DCLRE1B, DCP2, DDAH1, DDB1, DDRGK1, DDX11, DDX17, DDX18, DDX20, DDX21, DDX31, DDX41, DDX46, DDX50, DDX52, DEF6, DEF8, DEGS1, DELE1, DENND1A, DENND1C, DENND5A, DERA, DFFA, DGCR2, DGCR6L, DGCR8, DHCR7, DHFR2, DHRS2, DHRSX, DHTKD1, DHX15, DHX32, DHX36, DHX57, DIDO1, DIP2B, DIS3, DLAT, DLG5, DMAC1, DMAC2, DMAC2L, DMXL2, DNAAF11, DNAAF2, DNAJA3, DNAJC10, DNAJC11, DNAJC3, DNPEP, DNTTIP2, DOCK1, DOCK5, DOCK7, DOP1B, DOT1L, DPAGT1, DPCD, DPH1, DPP7, DR1, DRC4, DROSHA, DSC2, DSCC1, DSP, DTL, DTX2, DTX3L, DUSP16, DUSP3, DYNC1H1, DYNC1LI1, DYNC2H1, DYNC2I1, DYNC2I2, DYNC2LI1, E2F5, E4F1, EARS2, ECH1, ECHDC3, ECHS1, ECPAS, ECSIT, EDEM1, EDEM3, EEA1, EEF1A2, EEF1B2, EEF1D, EEF2, EEF2K, EEPD1, EFNA1, EFS, EHMT1, EIF2AK1, EIF2AK3, EIF2AK4, EIF2B5, EIF2S1, EIF3D, EIF3F, EIF3I, EIF5B, ELAPOR1, ELAVL1, ELF1, ELMO3, ELP1, EMG1, EML1, EML4, ENAH, ENDOD1, ENKD1, ENO3, ENPP5, ENTPD4, ENTPD6, ENTR1, EPC1, EPCAM, EPHA7, EPHB4, EPHX1, EPN2, EPN3, EPPK1, EPRS1, ERBB2, ERBB3, ERCC1, ERCC2, ERCC3, ERCC5, ERI2, ERMP1, ESD, ESPL1, ETV1, EVI5, EVPL, EXO1, EXOC6, EXOSC10, EXOSC7, EXPH5, EXTL3, F2R, F2RL1, F5, FAAP100, FAAP20, FADS2, FAF1, FAH, FAHD1, FAM111A, FAM114A2, FAM120AOS, FAM120C, FAM13B, FAM171A1, FAM174A, FAM174C, FAM177B, FAM193B, FAM220A, FAM241A, FAN1, FANCA, FANCF, FANCI, FARSB, FASN, FASTKD1, FASTKD4, FAT1, FBL, FBXO30, FBXO42, FEZ2, FGFR4, FGFRL1, FGGY, FHDC1, FHIP1B, FHIP2B, FIRRM, FKBP10, FKBP15, FKBP5, FKBPL, FLNA, FLNB, FN1, FNBP4, FNDC3A, FNDC3B, FOCAD, FOLH1, FOXA1, FOXJ3, FOXM1, FOXRED2, FRA10AC1, FRG1, FRYL, FTH1, FUT8, FYCO1, FYRD1, FYTTD1, FZD6, G3BP1, G3BP2, GAA, GAGE1, GAGE12I, GALE, GALNS, GALNT1, GALNT11, GANC, GAPVD1, GART, GAS2L1, GATD1, GATD3, GBE1, GBF1, GBP2, GCA, GCAT, GCC2, GCN1, GCNT1, GDPGP1, GEMIN4, GEMIN5, GET3, GFM2, GGA2, GGH, GHR, GIGYF2, GINS1, GIPC1, GLB1, GLE1, GLG1, GLMP, GLO1, GLRX2, GLRX5, GLUL, GLYR1, GM2A, GMFB, GNA11, GNAI3, GNAS, GNB1, GNL3, GNPTAB, GOLGA1, GOLGA3, GOLGA4, GOLGA5, GOLGA7, GOLGA8A, GOLGB1, GOT2, GPAM, GPANK1, GPATCH2, GPATCH2L, GPATCH4, GPATCH8, GPC1, GPD2, GPHN, GPN3, GPNMB, GPR108, GPR158, GPRIN2, GPX1, GRB7, GREB1, GRIN3A, GRSF1, GSE1, GSKIP, GSPT1, GSPT2, GSTO1, GSTT2, GSTZ1, GTF2F1, GTF2H3, GTPBP10, GTPBP3, GTSE1, GUF1, GULP1, GUSB, GZF1, H1-0, H2BC12, H2BC21, H3-3B, H6PD, HADH, HADHB, HAGH, HAGHL, HARS1, HAUS1, HBP1, HCFC1, HCFC1R1, HDAC1, HDAC2, HDAC7, HDGF, HDHD3, HDHD5, HDLBP, HEATR1, HEATR3, HEATR5B, HEATR6, HEBP2, HECTD1, HECTD4, HELQ, HELZ, HELZ2, HEMK2, HERC1, HERC2, HERC6, HERPUD2, HGD, HGSNAT, HIBCH, HID1, HIP1, HIVEP1, HIVEP2, HJURP, HLA-A, HLA-B, HLA-C, HLA-DQB1, HLA-E, HLA-F, HLTF, HMGA1, HMGB1, HMGN1, HMGXB3, HMGXB4, HNRNPH3, HNRNPK, HNRNPL, HNRNPU, HOMER2, HOOK2, HOOK3, HOXB13, HP1BP3, HPF1, HPGD, HPRT1, HPS1, HPS3, HPS4, HS1BP3, HSBP1L1, HSD17B10, HSD17B14, HSD17B4, HSP90AA1, HSP90B1, HSPA8, HSPA9, HSPD1, HTATIP2, HTT, HUWE1, IARS2, IBA57, ICE1, ID3, IDH1, IFI35, IFIH1, IFT122, IFT74, IFT88, IGF2R, IGSF9, IL17RB, IL17RC, ILF2, ILF3, IMPACT, INCENP, INPP5A, INPP5K, INPPL1, INSIG2, INTS1, INTS11, INTS2, INTS5, INTS6, IPO5, IPO9, IQCB1, IQGAP1, IQGAP2, IQGAP3, IQSEC1, IRAK1, IRAK4, IREB2, IRF3, IRX3, ISG15, ITGA6, ITM2C, ITPKB, ITPR3, ITSN2, IVD, JAG2, JMJD1C, JMY, JUND, JUP, KANSL1, KANSL2, KAT2B, KAT6A, KATNIP, KAZALD1, KCTD18, KCTD20, KCTD3, KDM3A, KDM3B, KDM4A, KDM4B, KDM4C, KDM5A, KDM6B, KDM7A, KEAP1, KGD4, KHNYN, KIAA0586, KIAA1143, KIAA1217, KIAA1549, KIAA1755, KICS2, KIF20A, KIF21A, KIF3C, KIF5B, KIFC2, KLC2, KLF3, KLHDC4, KLHDC8B, KLHL18, KLHL27, KLHL28, KLK3, KLK4, KMT2C, KMT5B, KNL1, KPNA1, KPNA2, KRABD5, KRI1, KRR1, KRT19, KRT8, KTN1, KYNU, L2HGDH, L3HYPDH, L3MBTL2, L3MBTL3, LAD1, LAMA3, LAMA5, LAMB2, LAMC1, LAPTM4A, LAPTM4B, LARP1, LARS1, LBR, LCP1, LDAF1, LDHA, LETM1, LETMD1, LGALS8, LGMN, LHPP, LIFR, LIMCH1, LIPA, LLGL1, LLGL2, LMAN1, LMAN2, LMBR1, LMBR1L, LMBRD1, LMF1, LMTK2, LONP1, LONP2, LONRF1, LONRF2, LPCAT4, LPIN3, LRBA, LRCH1, LRCH4, LRP1, LRP12, LRP3, LRRC20, LRRC41, LRRC8D, LSG1, LSM2, LSR, LSS, LTA4H, LTBP3, LTBP4, LYAR, LYPLAL1, LYRM4, LZTR1, MACF1, MACROD1, MAEA, MAGEA3, MAGEA6, MAGED1, MAGEF1, MAML1, MAML3, MAN1B1, MAN2A2, MAN2B1, MAN2B2, MANBA, MANSC1, MAP1B, MAP1S, MAP3K1, MAP3K4, MAP4, MAP4K3, MAP4K4, MAP4K5, MAP7D2, MAPK13, MAPK6, MAPK8IP3, MAPRE2, MAPT, MARCHF2, MARCHF6, MARCHF7, MARK2, MARK3, MARVELD2, MAST2, MAST4, MAT2A, MAVS, MBD1, MBD2, MBD6, MBOAT7, MCAT, MCC, MCCC1, MCEE, MCF2L, MCM2, MCM3, MCM3AP, MCM4, MCM7, MCM8, MCPH1, MCUR1, MDH2, MDN1, ME1, ME2, MEAF6, MEAK7, MECR, MED16, MED23, MED4, MEN1, MESD, MESP1, METTL13, METTL21A, METTL22, METTL25, METTL25B, METTL26, METTL3, METTL8, METTL9, MFGE8, MFHAS1, MFN1, MFSD1, MGA, MGAT1, MIA3, MIB2, MICAL1, MICAL3, MICALL2, MIDEAS, MIER1, MIIP, MIMS2, MINDY1, MINK1, MIOS, MIPEP, MIS18BP1, MISO1, MKI67, MKKS, MKNK2, MLF1, MLF2, MLH1, MLH3, MLPH, MLST8, MLXIP, MMAB, MMADHC, MME, MMP15, MMP7, MMS19, MMUT, MOCOS, MOGS, MON1B, MON2, MORF4L1, MOV10, MPHOSPH6, MPHOSPH9, MPP2, MPRIP, MRM3, MRNIP, MROH1, MRPL10, MRPL16, MRPL18, MRPL28, MRPL35, MRPL37, MRPL39, MRPL52, MRPL9, MRPS31, MRS2, MSH3, MST1, MSX2, MT-CYB, MT-ND1, MT-ND2, MT-ND4, MT-ND5, MTARC1, MTCH2, MTF2, MTG2, MTHFD1, MTHFR, MTHFSD, MTMR12, MTMR2, MTMR4, MTMR6, MTNAP1, MTRF1L, MTRR, MTSS2, MVD, MVK, MVP, MYBBP1A, MYC, MYCBP2, MYCL, MYEF2, MYG1, MYH14, MYH9, MYLIP, MYO10, MYO18A, MYO19, MYO1C, MYO5A, MYO5B, MYO5C, MYO6, MYO9A, MYO9B, MYORG, MYRIP, MYSM1, MZT1, N4BP2, N4BP2L2, NAA25, NAAA, NAALADL2, NACC1, NADSYN1, NAF1, NANS, NAPEPLD, NARS1, NAT10, NAXE, NBEA, NBEAL2, NBN, NBPF1, NBPF10, NBPF12, NBPF14, NBPF15, NBPF9, NBR1, NCAM2, NCAPD2, NCAPG, NCAPH2, NCBP1, NCEH1, NCKAP1, NCOA2, NCOA6, NCOA7, NCOR1, NCOR2, NDC80, NDOR1, NDRG1, NDRG3, NDUFA10, NDUFA6, NDUFAF1, NDUFB5, NDUFS4, NDUFS7, NEDD4L, NEIL3, NEK4, NEK6, NEK9, NEMF, NETO1, NEU3, NF1, NFIC, NFKBIL1, NFX1, NHERF2, NHLRC3, NHSL3, NIN, NINJ1, NIPA2, NIPBL, NIPSNAP3A, NISCH, NKX3-1, NLE1, NLRC5, NLRX1, NME3, NOC2L, NOC3L, NOL10, NOLC1, NOM1, NOMO2, NOP53, NOS3, NOSIP, NOTCH2, NOTCH3, NPAT, NPC1, NPDC1, NPIPA5, NPLOC4, NPM1, NPRL3, NQO2, NR1D2, NR1H2, NRDC, NRP1, NSD1, NSDHL, NSFL1C, NSMAF, NSUN2, NSUN4, NT5C3B, NTAQ1, NUCB1, NUCB2, NUCKS1, NUCLEOLIN, NUDCD1, NUDT12, NUDT6, NUDT8, NUFIP1, NUFIP2, NUMB, NUP133, NUP153, NUP155, NUP160, NUP188, NUP205, NUP210, NUP37, NUP54, NUP58, NUP98, NUSAP1, NVL, OCEL1, ODAM, ODF2, OGA, OGFR, OLFM2, OPA1, OPTN, OR51E1, ORC4, OSBP, OSBPL5, OSCP1, OSGIN1, OTUD7B, OVOL2, OXA1L, OXNAD1, P3H1, P3H4, P4HA1, P4HB, P4HTM, PABPC1, PAF1, PAICS, PAN2, PAPOLA, PARK7, PARL, PARP10, PARP12, PARP2, PARP3, PARP9, PARVB, PATJ, PBK, PCCB, PCM1, PCMT1, PCNT, PCNX2, PCNX3, PCNX4, PCSK1N, PCSK7, PDCD11, PDCD4, PDCD6IP, PDE12, PDHB, PDHX, PDIA3, PDIA6, PDLIM5, PDS5B, PDSS2, PDXDC1, PDZD8, PEMT, PEPD, PER1, PER3, PEX16, PEX2, PEX26, PFAS, PFDN1, PFKFB4, PFKP, PGAP6, PGD, PGK1, PGLS, PGM1, PGM3, PGS1, PHC1, PHC3, PHF1, PHF20L1, PHIP, PHKA1, PHKB, PHRF1, PI4KA, PI4KB, PIAS1, PIDD1, PIEZO1, PIGG, PIGN, PIGO, PIGQ, PIGT, PIH1D1, PIK3C2A, PIK3C3, PIK3IP1, PIK3R1, PIK3R3, PIK3R4, PIKFYVE, PIM3, PITRM1, PJA1, PJA2, PKD1, PKM, PKN1, PLA2G4F, PLA2G6, PLBD2, PLCB4, PLCD1, PLCG1, PLEC, PLEKHA1, PLEKHA6, PLEKHG2, PLEKHH1, PLIN3, PLK2, PLPP2, PLS3, PLXDC2, PLXNB1, PLXNB2, PLXNB3, PMS2, PNISR, PNKP, PNMA3, PNN, PNP, PNPLA6, PNPLA7, PODXL, POLA2, POLD1, POLDIP2, POLE, POLE3, POLE4, POLI, POLM, POLR1A, POLR1E, POLR2A, POLR2B, POLR2E, POLR2J, POLR3A, POLR3D, POLRMT, POM121, POM121C, POMGNT1, POMT1, POR, POTEJ, PPA2, PPAT, PPCDC, PPFIBP1, PPFIBP2, PPHLN1, PPIA, PPIE, PPIP5K2, PPL, PPM1F, PPM1G, PPP1CC, PPP1R15A, PPP1R26, PPP2R2D, PPP2R5C, PPP3CA, PPP6R2, PPRC1, PRAME, PRCP, PRDM15, PRDX5, PRDX6, PRELID3B, PREP, PRIM2, PRIMPOL, PRKAB2, PRKACB, PRKAR2A, PRKDC, PRKRA, PRMT2IP, PRMT3, PRMT6, PRNP, PROM2, PRP4K, PRPSAP2, PRRC2A, PRRC2B, PRRC2C, PRUNE2, PSAP, PSD3, PSEN1, PSMA4, PSMB3, PSMB5, PSMB7, PSMC6, PSMD3, PSME2, PSMF1, PSMG1, PSPH, PSTK, PTBP3, PTCD3, PTEN, PTGES2, PTGFRN, PTGR3, PTK2B, PTK7, PTMS, PTPN12, PTPN21, PTPN4, PTPRF, PTPRJ, PTPRM, PTPRR, PTPRS, PTPRU, PTTG1IP, PUS1, PWP2, PWWP2B, PXDN, PXK, PXN, PYCR3, PYGB, PYGO2, QRSL1, QSER1, QSOX1, QSOX2, R3HCC1, R3HCC1L, R3HDM1, RAB11FIP1, RAB11FIP3, RAB3GAP1, RABAC1, RABEP1, RABEP2, RABGGTA, RABL6, RACGAP1, RACK1, RAD18, RAE1, RAF1, RAI14, RALA, RALY, RAP1GAP2, RAPGEF1, RARS1, RASEF, RASSF1, RASSF7, RAVER1, RBBP6, RBBP8NL, RBIS, RBL2, RBM10, RBM19, RBM3, RBM39, RBM47, RBM6, RBMX, RCAN3, RCBTB1, RCL1, RDH12, REEP3, REEP5, RESF1, RETREG1, RETREG2, RETREG3, RETSAT, REV1, REV3L, RFNG, RFWD3, RFX1, RFX7, RFXANK, RGMB, RGS3, RHBDF1, RHOC, RHOD, RHOT1, RHOT2, RHPN1, RIC3, RIC8A, RIF1, RINT1, RIPK2, RIT1, RMI1, RNF111, RNF114, RNF121, RNF123, RNF144A, RNF149, RNF213, RNF34, RNF40, RNH1, RNPEPL1, ROCK2, RPA2, RPAP1, RPF1, RPL10, RPL10A, RPL13, RPL13A, RPL14, RPL19, RPL27, RPL36AL, RPL37, RPL38, RPL4, RPL5, RPL6, RPL8, RPL9, RPLP0, RPN2, RPRD1B, RPS15A, RPS17, RPS19, RPS27L, RPS28, RPS29, RPS3A, RPS6, RPS6KA1, RPS6KL1, RPS7, RPSA, RRBP1, RREB1, RRM2, RRP12, RRP1B, RRP7A, RSAD1, RSL1D1, RSU1, RTF2, RTN3, RUNDC1, RUVBL2, S1PR3, SACK1D, SACK1H, SACM1L, SAFB, SAFB2, SAMHD1, SAMM50, SAXO6, SBDS, SBF1, SBF2, SBNO1, SBNO2, SCAF11, SCAF4, SCAMP1, SCAPER, SCOC, SCRIB, SCRN2, SCYL1, SCYL2, SDC1, SDC3, SDF2L1, SDHA, SDHAF4, SDHC, SDR39U1, SEC14L1, SEC16A, SEC23A, SEC23IP, SEC24C, SEC24D, SEC63, SECISBP2L, SEH1L, SEL1L3, SELENOM, SELENON, SELENOO, SEMA3C, SEMA3F, SEMA4B, SENP2, SENP7, SENP8, SEPHS2, SEPTIN7, SEPTIN9, SERINC2, SERINC3, SERPINB6, SETD9, SETX, SEZ6L2, SF1, SF3B1, SF3B2, SFI1, SFXN2, SGPL1, SGSH, SGSM2, SH2D4A, SH3BP4, SH3TC1, SHARPIN, SHISA4, SHMT1, SHQ1, SHROOM3, SIGIRR, SIM2, SIPA1L1, SIRAL2, SIRT6, SIX4, SKA1, SKIC2, SKIC3, SKIL, SLAIN1, SLC10A3, SLC12A2, SLC12A7, SLC12A8, SLC16A1, SLC16A14, SLC17A5, SLC22A3, SLC25A15, SLC25A22, SLC25A23, SLC25A26, SLC25A27, SLC25A37, SLC25A38, SLC25A45, SLC25A5, SLC25A6, SLC26A11, SLC26A2, SLC29A3, SLC2A4RG, SLC30A9, SLC33A1, SLC35B2, SLC35E2B, SLC37A1, SLC37A3, SLC37A4, SLC38A10, SLC38A2, SLC38A6, SLC38A9, SLC39A10, SLC39A11, SLC39A14, SLC39A4, SLC39A6, SLC39A8, SLC3A2, SLC41A3, SLC44A1, SLC44A2, SLC44A4, SLC4A1AP, SLC4A4, SLC4A7, SLC5A6, SLC67A1, SLC9A2, SLC9D1, SLIRP, SLU7, SMARCC1, SMC3, SMC5, SMCR8, SMG6, SMIM29, SMNDC1, SMPD1, SMPD2, SMPDL3A, SMTN, SMYD2, SMYD3, SMYD4, SNAP23, SNAP47, SNAPC2, SNRNP200, SNRNP48, SNX17, SNX19, SOAT1, SOCS2, SOCS7, SOD2, SON, SORBS3, SORD, SORL1, SP1, SP110, SP3, SPATA20, SPC24, SPCS1, SPDEF, SPDL1, SPICE1, SPINT2, SPON2, SPOUT1, SPTBN2, SPTBN5, SRA1, SRD5A1, SREBF1, SREBF2, SRM, SRP14, SRP72, SRPK2, SRRD, SRRM2, SRRT, SRSF4, SRSF7, SRSF9, SSH3, SSR1, SSX2IP, ST13, ST3GAL4, STAG2, STAP2, STARD3, STAU1, STAU2, STEAP2, STK33, STK36, STK38, STMP1, STN1, STRN3, STS, STT3A, STT3B, STX8, STXBP2, SUCLA2, SUCO, SUFU, SUGP2, SULT1A1, SUMF2, SUN1, SUOX, SUPT16H, SURF2, SURF6, SWAP70, SYCE3, SYNCRIP, SYNE2, SYNE4, SYNRG, SYTL1, SYTL2, SYTL4, TACC1, TACC2, TACC3, TADA2A, TAF1B, TAF2, TAF8, TALDO1, TANC1, TAOK3, TAPBP, TAPT1, TARBP1, TARS1, TASOR2, TATDN1, TAX1BP1, TBC1D1, TBC1D17, TBC1D25, TBC1D30, TBC1D32, TBC1D4, TBC1D8, TBC1D9B, TBCC, TBCCD1, TBCD, TBCEL, TBCK, TBL1XR1, TBL3, TC2N, TCEA2, TCEAL4, TCF19, TCHP, TCIRG1, TCP1, TCTN3, TDG, TDP2, TELO2, TET2, TEX2, TFAM, TFRC, TGOLN2, TGS1, THAP4, THAP7, THNSL1, THNSL2, THOC1, THOC2, THOC3, THRAP3, TIGD2, TIGD5, TIGD6, TIMELESS, TIMM22, TIMM23, TIMMDC1, TIPIN, TJP1, TJP2, TJP3, TKT, TLE5, TLN1, TLR3, TM2D3, TM7SF2, TM9SF2, TM9SF3, TM9SF4, TMC4, TMC6, TMCC1, TMCO4, TMED5, TMED9, TMEM106C, TMEM116, TMEM120A, TMEM120B, TMEM126A, TMEM128, TMEM131, TMEM132A, TMEM135, TMEM144, TMEM161A, TMEM177, TMEM183A, TMEM184A, TMEM185A, TMEM185B, TMEM187, TMEM214, TMEM245, TMEM259, TMEM260, TMEM39A, TMEM52, TMEM63A, TMEM65, TMEM70, TMEM79, TMEM87A, TMEM87B, TMEM97, TMPO, TMPRSS2, TMT1A, TMTC4, TNFRSF10A, TNFRSF10B, TNFRSF10D, TNFRSF19, TNFRSF21, TNIP1, TNIP2, TNK2, TNKS2, TNRC18, TOMM40, TOMM70, TONSL, TOP1MT, TOP3B, TOPBP1, TOR1AIP1, TP53, TP53BP1, TP53BP2, TP53RK, TPCN2, TPD52, TPI1, TPMT, TPR, TPST1, TRABD, TRAFD1, TRAPPC10, TRAPPC11, TRAPPC8, TRAPPC9, TRDMT1, TRIM24, TRIM25, TRIM33, TRIM36, TRIM71, TRIP12, TRIP4, TRMT10C, TRMT13, TRNAU1AP, TRNT1, TRPM4, TRRAP, TRUB1, TSC1, TSC22D1, TSC22D3, TSEN15, TSEN54, TSKU, TSLIG3B, TSPAN8, TSPO, TSPYL4, TSSC4, TTC12, TTC17, TTC21B, TTC3, TTC38, TTC39B, TTC5, TTF2, TTLL12, TTLL4, TUBA1A, TUBD1, TUBG1, TUBGCP6, TULP3, TULP4, TVP23B, TXLNG, TXNDC11, TXNDC17, TXNRD2, TYMP, TYW1, TYW3, UAP1L1, UBA6, UBAP2, UBC, UBE2H, UBE2J1, UBE2O, UBE2Q1, UBE2Q2, UBE2T, UBE3B, UBIAD1, UBP1, UBQLN4, UBR2, UBR4, UBTD2, UBXN4, UCK1, UCK2, UCKL1, UFSP2, UGGT2, UGT2B15, UGT2B28, ULK1, ULK2, UMPS, UPF1, UPF2, UPK3A, UPRT, UQCC1, UQCRB, UQCRC1, URB1, URI1, USE1, USF3, USO1, USP10, USP13, USP18, USP20, USP24, USP28, USP31, USP32, USP34, USP36, USP37, USP40, USP45, USP47, USP5, USP9X, USP9Y, UTP11, UTP20, UTP23, UTP25, UTP6, UTRN, VANGL1, VARS1, VARS2, VBP1, VCF1, VDAC1, VDR, VEGFA, VEZT, VGLL4, VIPAS39, VLDLR, VPS11, VPS13A, VPS13B, VPS13C, VPS13D, VPS26A, VPS33B, VPS37C, VPS52, VPS72, VPS8, VRK2, VSIG10L, VTA1, VWA8, WAPL, WASF2, WASHC2C, WASHC4, WBP1L, WDR1, WDR13, WDR18, WDR3, WDR33, WDR44, WDR46, WDR54, WDR55, WDR73, WDR91, WFS1, WIZ, WNK1, WSB1, WWC1, WWP1, XIAP, XPO5, XRCC1, XRCC3, YDJC, YEATS2, YIPF1, YIPF5, YTHDC2, YTHDF2, YTHDF3, ZBED11, ZBED4, ZBTB14, ZBTB21, ZBTB35, ZBTB40, ZBTB42, ZBTB6, ZC3H11A, ZC3H12A, ZC3H13, ZC3H3, ZCCHC2, ZCWPW1, ZDHHC12, ZDHHC13, ZDHHC16, ZDHHC17, ZDHHC23, ZFAND5, ZFAT, ZFP62, ZFR, ZFYVE16, ZFYVE19, ZFYVE26, ZFYVE27, ZFYVE9, ZKSCAN8, ZMAT2, ZMPSTE24, ZMYM3, ZMYND12, ZNF100, ZNF106, ZNF112, ZNF133, ZNF134, ZNF138, ZNF143, ZNF160, ZNF175, ZNF184, ZNF195, ZNF207, ZNF211, ZNF221, ZNF236, ZNF239, ZNF24, ZNF253, ZNF267, ZNF268, ZNF274, ZNF276, ZNF28, ZNF280D, ZNF283, ZNF30, ZNF304, ZNF318, ZNF335, ZNF33A, ZNF358, ZNF37A, ZNF415, ZNF43, ZNF441, ZNF470, ZNF480, ZNF512B, ZNF518B, ZNF529, ZNF549, ZNF561, ZNF584, ZNF586, ZNF589, ZNF598, ZNF610, ZNF613, ZNF614, ZNF615, ZNF623, ZNF646, ZNF667, ZNF668, ZNF675, ZNF682, ZNF687, ZNF692, ZNF707, ZNF708, ZNF714, ZNF717, ZNF76, ZNF768, ZNF780B, ZNF786, ZNF83, ZNF839, ZNF880, ZNF91, ZNF92, ZNG1A, ZP3, ZRANB2, ZSCAN18, ZSCAN29, ZSCAN31, ZSWIM8, ZWILCH, ZWINT, ZYX
